Paper: PMC5363803
Source: Rummagene, which extracts columns of genes from supplementary tables. Genes are given as human symbols even where the study used another organism, and not in the table's order.

Column: pone.0172671.s017.xlsx-DE_Genes-Genes_Upregulated_in_Large_Islands
Caption: while the remaining 87 of 149 genes had higher expression in the small islands (**S2 Table**)  Genes differentially expressed between hiPSC-CM grown on small and large islands.(XLSX)  Click here for additional data file
Genes (62): ATP1A2 ARIH2 CKMT2 TNNT1 ETFA PROS1 SRL ACO2 HOPX ATP5F1C ATP5F1B TPI1 KRT8 LPL ASB2 CYP2J2 IDH2 CKM HRC PDHA1 SLC25A3 TCAP ATP5MC3 MYH7 ADPRHL1 UQCRC2 CSRP3 MYL2 CTNNA1 MYL3 DMAC2 OXA1L HSPB1 ALDOA ACTA1 LRRC10 FABP3 ACTR1A ATP5F1A TNNI3 XIRP2 PEF1 OGDH ENO3 DES CPVL HSPB8 COL21A1 GSN SULT1E1 SLC25A5 NDUFA9 SLC25A4 SDHA TUBB4B MYL4 HSPB7 MYBPC3 PDLIM3 PDE4DIP DUSP3 PKM

Column: pone.0172671.s017.xlsx-DE_Genes-Genes_Upregulated_in_Small_Islands
Genes (79): NRP2 PRSS23 COL8A1 RAC1 UCHL1 LOX F11R MMP2 FGF12 VCAN ABCC9 DNAJB11 CFLAR GLIPR2 CDH11 ANXA2 ALCAM VCAM1 ARID5B SPC25 ANXA1 COL4A1 ACTB MYH6 L2HGDH ANTXR2 FBN1 ASTN2 FBLIM1 HAPLN1 IGFBP3 CTSC DDX46 CORIN COL2A1 SLC22A23 LBH SUMF1 IVNS1ABP COL1A1 FAM50A FSTL1 FBXW11 COL18A1 CCND2 SIPA1L1 ACTG1 EPHA4 MAB21L3 SPARC EPHB3 ODF2L SHISA9 CCN2 ITM2B RTN4 FBLN2 ZNF302 TIMP3 METTL21A CALD1 AMOTL2 SERPINE2 INHBA TMEM212 COL4A2 ZFAND5 FN1 CTSV ACSL3 CCT2 GSG1 ORC4 THBS1 SERP1 ITGA11 RABEP1 S100A10 UGT8
